Paper: PMC9197647
Gene lists read by software from the paper's tables and supplementary files (Rummagene). Names were converted to human gene symbols, whatever the organism studied; row order is not kept.

Column: fgene-13-866473.nxml--Cell_type
Caption: 14 and fibroblasts (Figure 15). The correlation coefficient and p-value are represented in the **Table 1**  The correlation coefficient and p-value for SOCs and MDGs in cancer cells and fibroblastsCancer cellFIS1MFFMFN1MFN2OPA1STIM2ORAI1ORAI2ORAI3TRPC1TRPC3TRPC4TRPC5TRPC6TRPC7TRPV1TRPV2TRPM1TRPM7Fibroblasts
Genes (19): ORAI1 MFN2 MFN1 TRPC7 TRPM7 FIS1 TRPC5 MFF STIM2 TRPV2 TRPC4 TRPC6 TRPC1 ORAI3 OPA1 ORAI2 TRPC3 TRPM1 TRPV1
